Paper: PMC11612004
Gene lists read by software from the paper's tables and supplementary files (Rummagene). Names were converted to human gene symbols, whatever the organism studied; row order is not kept.

Column: 427_2024_Article_720.nxml-Table_1-Human_ortholog
Genes (22): ATXN1, CRABP1, CRYAB, DMBX1, DMRT2, DSCAM, ELN, EN2, FOXL2, HOXA13, IGFBP1, INPP5K, MDK, OTOS, OXR1, PAX6, RBP7, SCN1A, SOX11, SOX9, TBX5, ZNF143
